Paper: PMC8286948
Source: Rummagene, which extracts columns of genes from supplementary tables. Genes are given as human symbols even where the study used another organism, and not in the table's order.

Column: 12072_2021_10171_MOESM1_ESM.docx-0-IFN-gamma
Caption: Supplementary file1 (DOCX 31 kb)
Genes (8): IL5, IL2, IL4, IL6, TNF, IL10, IL13, IL18

Column: 12072_2021_10171_MOESM1_ESM.docx-0-IL-17A
Caption: Supplementary file1 (DOCX 31 kb)
Genes (6): IL7, IL31, IL9, IL27, IL15, IL22

Column: 12072_2021_10171_MOESM1_ESM.docx-0-TNF-beta
Caption: Supplementary file1 (DOCX 31 kb)
Genes (6): CCL5, CCL11, CCL2, CXCL10, CXCL1, BDNF

Column: 12072_2021_10171_MOESM1_ESM.docx-0-EGF
Caption: Supplementary file1 (DOCX 31 kb)
Genes (8): VEGFD, HGF, BTLA, FGF2, LIF, KITLG, TNFRSF14, TNFRSF18

Column: 12072_2021_10171_MOESM1_ESM.docx-0-IDO
Caption: Supplementary file1 (DOCX 31 kb)
Genes (6): CTLA4, CD80, CD274, CD27, PDCD1LG2, CD28

Column: 12072_2021_Article_10171.nxml--Unnamed_0
Caption: ng/μl (p = 0.027) in Cohort 2. However, in Cohort 1, it increased by **3**  Differences between baseline and disease progression cytokine concentration changesName of CytokineIL-2IL-18CCL11CXCL1CCL5FGF-2SCFVEGF-AVEGF-DPD1PD-L1PD-L2CD137(4-1BB)
Genes (10): CD274, IL18, FGF2, CCL5, PDCD1LG2, VEGFD, CXCL1, IL2, KITLG, CCL11
